Paper: PMC11306917
Gene lists read by software from the paper's tables and supplementary files (Rummagene). Names were converted to human gene symbols, whatever the organism studied; row order is not kept.

Column: SRT-30-e13916.nxml-TABLE_1-Gene_name; SRT-30-e13916-s001.docx-0-Exposure
Genes (13): SPATA33, APBA2, DEF8, DBNDD1, MAFF, SOX4, HELZ2, ZNF276, SPG7, TCF25, ACSF3, CDK10, SPATA2L

Column: SRT-30-e13916-s001.docx-2-Gene_1
Genes (13): CDK10, MAFF, NRAS, NTRK3, ZNF276, BRAF, DEF8, SPG7, NTRK2, SPATA2L, APBA2, NTRK1, DBNDD1

Column: SRT-30-e13916-s001.docx-2-Gene_2
Genes (10): SOX4, APBA2, TCF25, ZNF276, SPATA2L, DEF8, NTRK2, ACSF3, DBNDD1, SPG7

Column: SRT-30-e13916-s001.docx-3-Search_term; SRT-30-e13916-s001.docx-3-Match_term
Genes (6): ACSF3, SPG7, CDK10, SOX4, TCF25, MAFF
